Source: Rummagene, which extracts columns of genes from supplementary tables. Genes are given as human symbols even where the study used another organism, and not in the table's order.

Genes (1255): AADAC, ABCC12, ABCC3, ABCG2, ABHD4, ABI3BP, ABTB3, ACAN, ACBD7, ACE, ACKR4, ACP3, ACP7, ACSL1, ACTA2, ACTG2, ACVR1C, ADA, ADAM12, ADAM22, ADAMTS1, ADAMTS4, ADAMTS5, ADAMTS8, ADAMTSL1, ADAMTSL3, ADCY4, ADD2, ADGRB3, ADGRE2, ADGRE5, ADGRF5, ADGRG4, ADGRG6, ADGRL3, ADH1A, ADH1B, ADORA1, ADPRH, ADPRHL1, AFAP1L1, AGMO, AGPAT4, AGTR1, AIF1L, AIM2, AJUBA, AKAP19, AKIRIN1, ALDH1A1, ALDH1A3, ALPK3, ALX1, ALX4, AMOT, AMOTL1, AMOTL2, AMPD3, AMPH, ANK3, ANKRD1, ANKRD2, ANKRD33, ANKRD35, ANKRD50, ANLN, ANO3, ANO4, ANXA2R, AOC3, AOPEP, AP1S2, AP3B2, APBA2, APBB1IP, APELA, APLN, APOBEC3B, APOLD1, AQP1, AR, ARHGAP11A, ARHGAP31, ARHGAP42, ARHGDIB, ARHGEF25, ARHGEF6, ARHGEF7, ARL14EPL, ARRDC3, ARSB, ARSD, ARSJ, ASAP1, ASB2, ASB5, ASF1B, ASIC1, ASPM, ASS1, ASTN2, ATAD5, ATF3, ATL3, ATP10D, ATP11C, ATP1B1, AURKA, AURKB, AUTS2, B3GALT2, B3GLCT, B4GALNT1, B4GALT5, B4GALT6, BACH2, BCAS1, BCL2A1, BDKRB2, BDNF, BEND5, BHLHE40, BHMT2, BICC1, BIRC5, BLM, BMF, BMP2K, BMP4, BMPER, BPGM, BRCA1, BRINP1, BRIP1, BST2, BTF3, BUB1, BUB1B, C11orf87, C14orf132, C17orf58, C18orf54, C1RL, C1orf198, C3orf70, CABLES1, CACNA1C, CACNA2D1, CACNG8, CALCRL, CALD1, CALHM5, CALM1, CAMK1D, CAMK1G, CAMK2B, CAP1, CAP2, CAPN2, CARHSP1, CASQ2, CASZ1, CATSPER3, CAV1, CAV2, CAVIN1, CAVIN2, CCDC102B, CCDC125, CCDC152, CCDC170, CCDC3, CCDC8, CCDC81, CCDC89, CCKAR, CCL7, CCN1, CCN2, CCN5, CCNA2, CCNB1, CCNB2, CCND1, CCND2, CCNE1, CCNE2, CCNYL1, CCSAP, CD163L1, CD34, CD36, CD4, CD70, CD74, CD93, CDA, CDC20, CDC25C, CDC42EP3, CDC6, CDCA3, CDCA5, CDCA7, CDCA8, CDCP1, CDH13, CDH20, CDH23, CDH4, CDH5, CDH6, CDH8, CDK1, CDK14, CDON, CENPA, CENPE, CENPF, CENPI, CENPK, CENPN, CENPU, CEP128, CEP55, CERS4, CES4A, CFAP263, CFI, CFL2, CHAF1B, CHDH, CHI3L1, CHI3L2, CHL1, CHML, CHRM2, CHST1, CHST10, CHSY3, CIDEB, CIP2A, CIROP, CKAP2, CKAP2L, CLCN5, CLDN11, CLEC2B, CLGN, CLIC5, CLSPN, CLTCL1, CLU, CMTM4, CMTM8, CMYA5, CNN3, CNTN3, CNTN6, COBLL1, COL10A1, COL19A1, COL22A1, COL28A1, COL4A1, COL4A2, COL4A5, COL5A3, COL8A1, COL9A3, COLEC12, CORIN, CORO2B, COX20, CPA6, CPAMD8, CPNE8, CPXM1, CPXM2, CREB5, CRIM1, CRYAB, CSKMT, CSMD2, CSPG4, CSRNP2, CSRNP3, CSRP1, CUL4B, CXCL14, CYB561, CYB5A, CYP19A1, CYP2J2, CYTH3, CYTIP, CYTL1, DAAM2, DAB1, DAB2, DAPK1, DBNDD2, DDIAS, DDX20, DEF6, DEGS1, DENND2A, DEPDC1, DEPDC1B, DHCR24, DIAPH3, DIPK1A, DIRAS3, DLC1, DLGAP5, DLK1, DMD, DMRT2, DNAJB4, DNAJC6, DNM1, DOCK2, DOCK4, DPF3, DPYSL3, DSE, DSP, DSTN, DTL, DTX3, DYNLT3, DYRK2, E2F1, E2F8, EBF3, ECHDC3, ECT2, EDA, EDNRA, EFHD1, EFNB2, EGR2, EHHADH, EIF3L, ELFN2, EMCN, EMX2, EN1, ENAH, ENDOD1, ENOX1, ENPEP, ENPP1, ENPP2, ENPP4, ENTPD1, EPAS1, EPB41L3, EPHA4, EPHB2, EPHB6, EPHX3, ERBB4, ERCC6L, ERMN, ESAM, ESCO2, ESPL1, ETV1, EVA1A, EXD2, EXO1, EYA1, EYA2, EZR, F11R, F2R, F5, FABP4, FAIM2, FAM107A, FAM111B, FAM131B, FAM162B, FAM20A, FANCA, FANCD2, FANCI, FARP1, FAS, FBL, FBLIM1, FBXL2, FERMT1, FERMT2, FERRY3, FGF1, FGF10, FGF13, FGF14, FGF18, FGFBP2, FGFR2, FHAD1, FKBP7, FLRT3, FLVCR2, FNDC1, FOXC1, FOXE1, FOXF1, FOXF2, FOXM1, FOXO1, FOXQ1, FOXS1, FREM1, FRMD4A, FRMD4B, FRMD5, FRMD6, FRMPD1, FRMPD3, FRRS1L, FRY, FST, FSTL3, FUZ, FZD1, GABRB3, GALNT1, GALNT6, GALNT7, GAS1, GAS7, GCNT4, GEN1, GFRA2, GIMAP2, GINS2, GIPC2, GIPR, GJA1, GJA5, GLDN, GLIPR2, GMFG, GPAT3, GPC3, GPC4, GPCPD1, GPR158, GPR183, GPR26, GPR39, GPR65, GPRC5A, GPRC5B, GPRIN3, GRAMD2B, GREB1L, GRPR, GTSE1, GUCY1A2, GYG2, H2BC8, H3C6, H6PD, HAAO, HAPLN3, HBD, HCAR1, HDAC9, HECW1, HEPH, HERC3, HES1, HES4, HEY2, HEYL, HGD, HHIPL2, HIF3A, HIVEP1, HIVEP3, HJURP, HLA-DOA, HLA-DPA1, HLA-DPB1, HLA-DQA1, HLA-DQB1, HLA-DRB1, HLA-DRB5, HMMR, HOXA9, HOXB13, HPD, HPSE, HRC, HS3ST3A1, HS3ST3B1, HSD11B2, HSPA2, HSPA4L, HTR1B, HTR1F, HTR7, HTRA4, HUNK, HYAL1, ID1, ID4, IFIT2, IFIT3, IFNE, IGF2R, IGFBP2, IGFBP3, IGFBP7, IL12RB1, IL13RA2, IL15, IL16, IL17RA, IL17RB, IL17RD, IL1RN, IL20RA, IL21R, IL4R, IL7, IL7R, INAFM2, INHBA, INHBB, INSYN2A, INSYN2B, IPMK, IQGAP3, IRS1, IRX5, ISM1, ITGA1, ITGA3, ITGBL1, ITIH3, ITIH5, ITM2A, ITPR1, ITPR2, ITPRIPL1, JADE2, JADE3, JAG1, JCAD, JCHAIN, JOSD1, JPH2, JUN, KCNA4, KCNAB1, KCNAB3, KCNB1, KCND3, KCNE4, KCNH1, KCNIP4, KCNJ15, KCNJ6, KCNK3, KCNK6, KCNMB1, KCNQ3, KCNS2, KCTD20, KIAA0408, KIAA1549, KIF11, KIF14, KIF15, KIF17, KIF18A, KIF18B, KIF20A, KIF20B, KIF23, KIF24, KIF2C, KIF4A, KIF5B, KIFC1, KLF17, KLF2, KLHL30, KNL1, KNSTRN, KPNA1, KREMEN1, KRT8, L1CAM, L3MBTL3, LAMC1, LAMC2, LANCL3, LASP1, LCLAT1, LCP1, LEF1, LGALSL, LGI1, LGI2, LGI4, LGR5, LHX9, LIN7A, LIPG, LMBR1L, LMBRD2, LMNB1, LMO2, LMO3, LMO7, LMOD1, LNX1, LOC124903372, LONRF2, LPAR3, LPCAT1, LPGAT1, LRAT, LRATD1, LRP12, LRRC4, LRRK2, LSAMP, LVRN, LYPD1, LYPD6B, LYVE1, MAB21L1, MAD2L1, MAGED4, MAGED4B, MAMDC2, MAML3, MAN1A1, MAN2A1, MAOB, MAP2K6, MAP3K1, MAP7D3, MAPK13, MAPRE2, MARCKSL1, MARK1, MARVELD2, MAS1, MASP1, MASTL, MATN3, MBNL1, MBNL3, MCAM, MCCC1, MCM10, MCTP2, MCU, MCUR1, ME1, MECOM, MED12L, MED14, MEIS1, MEIS3, MELK, MEOX2, MFGE8, MGAT3, MGAT5, MGLL, MICAL2, MID2, MILR1, MINDY3, MKI67, MMD, MMP2, MMP3, MND1, MOK, MSRB3, MSTN, MT1M, MTARC2, MTCL1, MTCL2, MTFR2, MTHFD1, MTMR2, MTUS1, MTUS2, MYBL1, MYBL2, MYCL, MYLK, MYO6, MYOCD, NAALADL2, NACA, NALCN, NAP1L2, NAP1L3, NAPEPLD, NCAM1, NCAM2, NCAPG, NCAPH, NCKAP5, NDC80, NDNF, NDRG2, NDRG4, NEDD9, NEFM, NEIL3, NEK2, NEK7, NES, NEURL1B, NFIB, NFKBIZ, NGFR, NID2, NIPAL3, NIPSNAP3A, NKAPL, NLGN1, NLGN4X, NLRP10, NOCT, NOSTRIN, NOTCH3, NOVA1, NPNT, NPTN, NPTX1, NR0B1, NR2F1, NR2F2, NREP, NRGN, NRK, NRP2, NSA2, NTN1, NTN4, NTNG1, NTRK3, NTSR1, NUDT7, NUF2, NUSAP1, OGN, OIP5, OLFML3, ONECUT2, OR2C3, OR51E2, ORC6, OTUD4, OTULINL, OXSR1, OXTR, P2RY14, P3H2, P4HA3, PADI2, PAG1, PAK3, PALM3, PALMD, PAQR3, PARD3B, PARD6G, PARP8, PBK, PCDH10, PCDH7, PCDHA10, PCDHA5, PCDHA6, PCDHA7, PCDHA8, PCDHA9, PCDHB10, PCDHB13, PCDHB16, PCDHB2, PCDHB3, PCDHB4, PCDHB5, PCDHB7, PCDHB8, PCDHGA11, PCDHGA12, PCDHGB4, PCDHGB7, PDCD1LG2, PDE10A, PDE1A, PDE1B, PDE2A, PDE3A, PDE3B, PDE5A, PDGFA, PDIA4, PDIA5, PDLIM1, PDLIM3, PDLIM5, PDPN, PDZD7, PDZRN3, PEA15, PFKFB2, PGAP4, PGR, PGRMC1, PIGK, PIK3R1, PIMREG, PIP4K2C, PKD2, PKMYT1, PKP4, PLA2G5, PLAA, PLCB4, PLCH1, PLCXD3, PLEKHA2, PLEKHA6, PLEKHG1, PLEKHG2, PLK1, PLK4, PLPP4, PLPPR4, PLS3, PLXNA4, PMEPA1, PNMA1, POLQ, POPDC1, POSTN, POU2F2, PPFIBP2, PPM1H, PPP1R14A, PPP1R3B, PPP1R3C, PREX2, PRICKLE1, PRICKLE2, PRKAG2, PRKAR2A, PRKG2, PRR11, PRRG3, PRSS23, PRSS35, PSG4, PSTPIP2, PTBP3, PTGFRN, PTGIS, PTGR3, PTGS1, PTK7, PTN, PTPN12, PTPN20, PTPN22, PTPRD, PTPRE, PTPRH, PTPRJ, PTPRN, PTPRO, PTPRU, PXYLP1, QPCT, RAB11FIP1, RAB11FIP4, RAB23, RAB29, RAB7B, RABGAP1, RACGAP1, RAD51AP1, RAD54L, RAET1G, RAP1B, RAP1GAP2, RARB, RARRES1, RASAL2, RASGRP3, RASIP1, RASL11B, RASL12, RASSF2, RASSF5, RB1, RBL1, RBM20, RBM24, RBM47, RBPJ, RC3H2, RCAN1, RCAN3, RCSD1, RDH5, REEP3, RGL3, RHBDL2, RIBC2, RIMS2, RIOK3, RIPK4, RIT1, RNF125, RNF141, RNF152, RNF175, RNF180, RPL10, RPL11, RPL14, RPL17, RPL18, RPL21, RPL22L1, RPL23A, RPL24, RPL29, RPL30, RPL31, RPL32, RPL34, RPL35A, RPL37, RPL4, RPL41, RPL5, RPL6, RPL7A, RPP25, RPS11, RPS14, RPS15A, RPS18, RPS19, RPS24, RPS25, RPS27, RPS27A, RPS29, RPS3, RPS3A, RPS4X, RPS6, RPS7, RRM2, RSPO3, RTKN2, RTN1, RTN4RL2, S100A14, S1PR3, SACK1D, SALL1, SAMD12, SAMD13, SAMD9L, SATB2, SCARA5, SCCPDH, SCG2, SCRN1, SDC1, SDC2, SEMA6D, SEPTIN11, SERINC5, SERPINA1, SFMBT2, SFRP1, SFRP2, SGCE, SGMS2, SGO1, SGO2, SGPP1, SH2D3C, SH3BP5, SHCBP1, SIPA1L1, SKA1, SKA3, SKIDA1, SLC13A3, SLC14A1, SLC16A12, SLC16A2, SLC16A5, SLC19A3, SLC1A1, SLC1A3, SLC22A4, SLC24A3, SLC26A1, SLC30A4, SLC35F2, SLC36A1, SLC37A1, SLC37A2, SLC43A3, SLC44A2, SLC46A3, SLC7A14, SLC7A2, SLC8A1, SLCO1C1, SLCO4A1, SLITRK4, SLMAP, SMAD1, SMAD6, SMAD9, SMC2, SMCO2, SMIM13, SMIM43, SMKR1, SMOC1, SMOC2, SMYD2, SNCAIP, SNRPD2, SNTB1, SNX1, SNX10, SNX18, SNX25, SORBS2, SORCS2, SORL1, SORT1, SOX6, SOX9, SPAG5, SPATS2L, SPC25, SPOCK1, SRL, SRPX, SSX2IP, ST3GAL5, ST6GALNAC5, ST8SIA2, ST8SIA5, STARD13, STEAP1, STEAP2, STEAP3, STIL, STK17A, STK17B, STK32B, STK38, STK39, STMN1, STMN2, STMN3, STS, STX11, STX12, STX1B, STXBP5L, STXBP6, STYK1, SUCNR1, SULF1, SUSD1, SUSD5, SV2C, SYNGR2, SYNM, SYNPO2, SYNPO2L, SYP, SYTL2, SYTL5, TACC1, TAF7L, TAGLN, TBC1D1, TBC1D8, TBX1, TBX3, TBX5, TCF21, TCIM, TDRD1, TDRD9, TDRP, TEAD2, TENM2, TENM3, TENM4, TENT5A, TENT5B, TES, TFAP2C, TFPI, TGFB2, THBS1, THRB, THSD4, THSD7B, TIAM1, TICRR, TIMELESS, TINAGL1, TIPE3, TK1, TLE3, TLL1, TLN2, TLR2, TLR5, TM4SF1, TM4SF4, TMC6, TMCC2, TMEM100, TMEM108, TMEM123, TMEM132B, TMEM150C, TMEM178B, TMEM181, TMEM258, TMEM38B, TMEM71, TMSB15A, TMT1B, TMTC3, TMTC4, TNC, TNFRSF11A, TNFRSF11B, TNFRSF19, TNFRSF21, TNIK, TNIP3, TOP2A, TOX, TP53BP2, TP63, TPM1, TPM4, TPX2, TRABD2A, TRABD2B, TRAF5, TRAM1L1, TRAPPC5, TREM1, TRH, TRHDE, TRIM37, TRIM59, TRIM67, TRIP13, TROAP, TRPA1, TRPC3, TRPC4, TRPC6, TSHZ2, TSKS, TSPAN11, TSPAN12, TSPAN2, TSPOAP1, TSTD3P, TTC9, TTF2, TTK, TTLL7, TXLNB, TXNDC16, UBA52, UBASH3B, UBE2C, UBE2T, UBP1, UGCG, USP53, UST, UTRN, VAT1L, VAV3, VCL, VIT, VWCE, WASHC4, WDFY1, WDR62, WDR76, WFDC1, WFDC3, WIPF1, WNK4, WNT11, WNT2, WWC1, WWC3, WWP2, XKR6, XPNPEP2, YWHAH, ZEB1, ZEB2, ZFP92, ZHX1, ZIC1, ZMYND12, ZNF208, ZNF280B, ZNF367, ZNF385B, ZNF436, ZNF503, ZNF516, ZNF536, ZNF560, ZNF804A, ZNF93, ZSWIM9, ZWINT
Column: 41598_2022_14296_MOESM2_ESM.xlsx-Table_S5_DE_genes_SCR_v_KDs-gene
Caption: significantly downregulated and 261 upregulated genes (Fig. 1d, see supplementary Fig. S2e and Table **S5**)  Supplementary Information 2

Genes (1252): AADAC, ABCC12, ABCC3, ABCG2, ABHD4, ABI3BP, ABTB3, ACAN, ACBD7, ACE, ACKR4, ACP3, ACP7, ACSL1, ACTA2, ACTG2, ACVR1C, ADA, ADAM12, ADAM22, ADAMTS1, ADAMTS4, ADAMTS5, ADAMTS8, ADAMTSL1, ADAMTSL3, ADCY4, ADD2, ADGRB3, ADGRE2, ADGRE5, ADGRF5, ADGRG4, ADGRG6, ADGRL3, ADH1A, ADH1B, ADORA1, ADPRH, ADPRHL1, AFAP1L1, AGMO, AGPAT4, AGTR1, AIF1L, AIM2, AJUBA, AKAP19, AKIRIN1, ALDH1A1, ALDH1A3, ALPK3, ALX1, ALX4, AMOT, AMOTL1, AMOTL2, AMPD3, AMPH, ANK3, ANKRD1, ANKRD2, ANKRD33, ANKRD35, ANKRD50, ANLN, ANO3, ANO4, ANXA2R, AOC3, AOPEP, AP1S2, AP3B2, APBA2, APBB1IP, APELA, APLN, APOBEC3B, APOLD1, AQP1, AR, ARHGAP11A, ARHGAP31, ARHGAP42, ARHGDIB, ARHGEF25, ARHGEF6, ARHGEF7, ARL14EPL, ARRDC3, ARSB, ARSD, ARSJ, ASAP1, ASB2, ASB5, ASF1B, ASIC1, ASPM, ASS1, ASTN2, ATAD5, ATF3, ATL3, ATP10D, ATP11C, ATP1B1, AURKA, AURKB, AUTS2, B3GALT2, B3GLCT, B4GALNT1, B4GALT5, B4GALT6, BACH2, BCAS1, BCL2A1, BDKRB2, BDNF, BEND5, BHLHE40, BHMT2, BICC1, BIRC5, BLM, BMF, BMP2K, BMP4, BMPER, BPGM, BRCA1, BRINP1, BRIP1, BST2, BTF3, BUB1, BUB1B, C11orf87, C14orf132, C17orf58, C18orf54, C1RL, C1orf198, C3orf70, CABLES1, CACNA1C, CACNA2D1, CACNG8, CALCRL, CALD1, CALHM5, CALM1, CAMK1D, CAMK1G, CAMK2B, CAP1, CAP2, CAPN2, CARHSP1, CASQ2, CASZ1, CATSPER3, CAV1, CAV2, CAVIN1, CAVIN2, CCDC102B, CCDC125, CCDC152, CCDC170, CCDC3, CCDC8, CCDC81, CCDC89, CCKAR, CCL7, CCN1, CCN2, CCN5, CCNA2, CCNB1, CCNB2, CCND1, CCND2, CCNE1, CCNE2, CCNYL1, CCSAP, CD163L1, CD34, CD36, CD4, CD70, CD74, CD93, CDA, CDC20, CDC25C, CDC42EP3, CDC6, CDCA3, CDCA5, CDCA7, CDCA8, CDCP1, CDH13, CDH20, CDH23, CDH4, CDH5, CDH6, CDH8, CDK1, CDK14, CDON, CENPA, CENPE, CENPF, CENPI, CENPK, CENPN, CENPU, CEP128, CEP55, CERS4, CES4A, CFAP263, CFI, CFL2, CHAF1B, CHDH, CHI3L1, CHI3L2, CHL1, CHML, CHRM2, CHST1, CHST10, CHSY3, CIDEB, CIP2A, CIROP, CKAP2, CKAP2L, CLCN5, CLDN11, CLEC2B, CLGN, CLIC5, CLSPN, CLTCL1, CLU, CMTM4, CMTM8, CMYA5, CNN3, CNTN3, CNTN6, COBLL1, COL10A1, COL19A1, COL22A1, COL28A1, COL4A1, COL4A2, COL4A5, COL5A3, COL8A1, COL9A3, COLEC12, CORIN, CORO2B, COX20, CPA6, CPAMD8, CPNE8, CPXM1, CPXM2, CREB5, CRIM1, CRYAB, CSKMT, CSMD2, CSPG4, CSRNP2, CSRNP3, CSRP1, CUL4B, CXCL14, CYB561, CYB5A, CYP19A1, CYP2J2, CYTH3, CYTIP, CYTL1, DAAM2, DAB1, DAB2, DAPK1, DBNDD2, DDIAS, DDX20, DEF6, DEGS1, DENND2A, DEPDC1, DEPDC1B, DHCR24, DIAPH3, DIPK1A, DIRAS3, DLC1, DLGAP5, DLK1, DMD, DMRT2, DNAJB4, DNAJC6, DNM1, DOCK2, DOCK4, DPF3, DPYSL3, DSE, DSP, DSTN, DTL, DTX3, DYNLT3, DYRK2, E2F1, E2F8, EBF3, ECHDC3, ECT2, EDA, EDNRA, EFHD1, EFNB2, EGR2, EHHADH, EIF3L, ELFN2, EMCN, EMX2, EN1, ENAH, ENDOD1, ENOX1, ENPEP, ENPP1, ENPP2, ENPP4, ENTPD1, EPAS1, EPB41L3, EPHA4, EPHB2, EPHB6, EPHX3, ERBB4, ERCC6L, ERMN, ESAM, ESCO2, ESPL1, ETV1, EVA1A, EXD2, EXO1, EYA1, EYA2, EZR, F11R, F2R, F5, FABP4, FAIM2, FAM107A, FAM111B, FAM131B, FAM162B, FAM20A, FANCA, FANCD2, FANCI, FARP1, FAS, FBL, FBLIM1, FBXL2, FERMT1, FERMT2, FERRY3, FGF1, FGF10, FGF13, FGF14, FGF18, FGFBP2, FGFR2, FHAD1, FKBP7, FLRT3, FLVCR2, FNDC1, FOXC1, FOXE1, FOXF1, FOXF2, FOXM1, FOXO1, FOXQ1, FOXS1, FREM1, FRMD4A, FRMD4B, FRMD5, FRMD6, FRMPD1, FRMPD3, FRRS1L, FRY, FST, FSTL3, FUZ, FZD1, GABRB3, GALNT1, GALNT6, GALNT7, GAS1, GAS7, GCNT4, GEN1, GFRA2, GIMAP2, GINS2, GIPC2, GIPR, GJA1, GJA5, GLDN, GLIPR2, GMFG, GPAT3, GPC3, GPC4, GPCPD1, GPR158, GPR183, GPR26, GPR39, GPR65, GPRC5A, GPRC5B, GPRIN3, GRAMD2B, GREB1L, GRPR, GTSE1, GUCY1A2, GYG2, H3C6, H6PD, HAAO, HAPLN3, HBD, HCAR1, HDAC9, HECW1, HEPH, HERC3, HES1, HES4, HEY2, HEYL, HGD, HHIPL2, HIF3A, HIVEP1, HIVEP3, HJURP, HLA-DOA, HLA-DPA1, HLA-DPB1, HLA-DQA1, HLA-DQB1, HLA-DRB1, HLA-DRB5, HMMR, HOXA9, HOXB13, HPD, HPSE, HRC, HS3ST3A1, HS3ST3B1, HSD11B2, HSPA2, HSPA4L, HTR1B, HTR1F, HTR7, HTRA4, HUNK, HYAL1, ID1, ID4, IFIT2, IFIT3, IFNE, IGF2R, IGFBP2, IGFBP3, IGFBP7, IGSF9B, IL12RB1, IL13RA2, IL15, IL16, IL17RA, IL17RB, IL17RD, IL1RN, IL20RA, IL21R, IL4R, IL7, IL7R, INAFM2, INHBA, INHBB, INSYN2A, INSYN2B, IPMK, IQGAP3, IRS1, IRX5, ISM1, ITGA1, ITGA3, ITGBL1, ITIH3, ITIH5, ITM2A, ITPR1, ITPR2, ITPRIPL1, JADE2, JADE3, JAG1, JCAD, JCHAIN, JOSD1, JPH2, JUN, KCNA4, KCNAB1, KCNAB3, KCNB1, KCND3, KCNE4, KCNH1, KCNIP4, KCNJ15, KCNJ6, KCNK3, KCNK6, KCNMB1, KCNQ3, KCNS2, KCTD20, KIAA0408, KIAA1549, KIF11, KIF14, KIF15, KIF17, KIF18A, KIF18B, KIF20A, KIF20B, KIF23, KIF24, KIF2C, KIF4A, KIF5B, KIFC1, KLF17, KLF2, KLHL30, KNL1, KNSTRN, KPNA1, KREMEN1, KRT8, L1CAM, L3MBTL3, LAMC1, LAMC2, LANCL3, LASP1, LCLAT1, LCP1, LEF1, LGALSL, LGI1, LGI2, LGI4, LGR5, LHX9, LIN7A, LIPG, LMBR1L, LMBRD2, LMNB1, LMO2, LMO3, LMO7, LMOD1, LNX1, LONRF2, LPAR3, LPCAT1, LPGAT1, LRAT, LRATD1, LRP12, LRRC4, LRRK2, LSAMP, LVRN, LYPD1, LYPD6B, LYVE1, MAB21L1, MAD2L1, MAGED4, MAGED4B, MAMDC2, MAML3, MAN1A1, MAN2A1, MAOB, MAP2K6, MAP3K1, MAP7D3, MAPK13, MAPRE2, MARCKSL1, MARK1, MARVELD2, MAS1, MASP1, MASTL, MATN3, MBNL1, MBNL3, MCAM, MCCC1, MCM10, MCTP2, MCU, MCUR1, ME1, MECOM, MED12L, MED14, MEIS1, MEIS3, MELK, MEOX2, MFGE8, MGAT3, MGAT5, MGLL, MICAL2, MID2, MILR1, MINDY3, MKI67, MMD, MMP2, MMP3, MND1, MOK, MSRB3, MSTN, MT1M, MTCL1, MTCL2, MTFR2, MTHFD1, MTMR2, MTUS1, MTUS2, MYBL1, MYBL2, MYCL, MYLK, MYO6, MYOCD, NAALADL2, NACA, NALCN, NAP1L2, NAP1L3, NAPEPLD, NBL1, NCAM1, NCAM2, NCAPG, NCAPH, NCKAP5, NDC80, NDNF, NDRG2, NDRG4, NEDD9, NEFM, NEIL3, NEK2, NEK7, NES, NEURL1B, NFIB, NFKBIZ, NGFR, NID2, NIPAL3, NIPSNAP3A, NKAPL, NLGN1, NLGN4X, NLRP10, NOCT, NOSTRIN, NOTCH3, NOVA1, NPNT, NPTN, NPTX1, NR0B1, NR2F1, NR2F2, NREP, NRGN, NRK, NRP2, NSA2, NTN1, NTN4, NTNG1, NTRK3, NTSR1, NUDT7, NUF2, NUSAP1, OGN, OIP5, OLFML3, ONECUT2, OR2C3, OR51E2, ORC6, OTUD4, OTULINL, OXSR1, OXTR, P2RY14, P3H2, P4HA3, PADI2, PAG1, PAK3, PALM3, PALMD, PAQR3, PARD3B, PARD6G, PARP8, PBK, PCDH10, PCDH7, PCDHA10, PCDHA5, PCDHA6, PCDHA7, PCDHA8, PCDHA9, PCDHB10, PCDHB13, PCDHB16, PCDHB2, PCDHB3, PCDHB4, PCDHB5, PCDHB7, PCDHB8, PCDHGA11, PCDHGA12, PCDHGB4, PCDHGB7, PDCD1LG2, PDE10A, PDE1A, PDE1B, PDE2A, PDE3A, PDE3B, PDE5A, PDGFA, PDIA4, PDIA5, PDLIM1, PDLIM3, PDLIM5, PDPN, PDZD7, PDZRN3, PEA15, PFKFB2, PGAP4, PGR, PGRMC1, PIGK, PIK3R1, PIMREG, PIP4K2C, PKD2, PKMYT1, PKP4, PLA2G5, PLAA, PLCB4, PLCH1, PLCXD3, PLEKHA2, PLEKHA6, PLEKHG1, PLEKHG2, PLK1, PLK4, PLPP4, PLPPR4, PLS3, PLXNA4, PMEPA1, PNMA1, POLQ, POPDC1, POSTN, POU2F2, PPFIBP2, PPM1H, PPP1R14A, PPP1R3B, PPP1R3C, PREX2, PRICKLE1, PRICKLE2, PRKAG2, PRKAR2A, PRKG2, PRR11, PRRG3, PRSS23, PRSS35, PSG4, PSTPIP2, PTBP3, PTGFRN, PTGIS, PTGR3, PTGS1, PTK7, PTN, PTPN12, PTPN20, PTPN22, PTPRD, PTPRE, PTPRH, PTPRJ, PTPRN, PTPRO, PTPRU, PXYLP1, QPCT, RAB11FIP1, RAB11FIP4, RAB23, RAB29, RAB7B, RABGAP1, RACGAP1, RAD51AP1, RAD54L, RAET1G, RAP1B, RAP1GAP2, RARB, RARRES1, RASAL2, RASGRP3, RASIP1, RASL11B, RASL12, RASSF2, RASSF5, RB1, RBL1, RBM20, RBM24, RBM47, RBPJ, RC3H2, RCAN1, RCAN3, RCSD1, RDH5, REEP3, RGL3, RHBDL2, RIBC2, RIMS2, RIOK3, RIPK4, RIT1, RNF125, RNF141, RNF152, RNF175, RNF180, RPL10, RPL11, RPL14, RPL17, RPL18, RPL21, RPL22L1, RPL23A, RPL24, RPL29, RPL30, RPL31, RPL32, RPL34, RPL35A, RPL37, RPL4, RPL41, RPL5, RPL6, RPL7A, RPP25, RPS11, RPS14, RPS15A, RPS18, RPS19, RPS24, RPS25, RPS27, RPS27A, RPS29, RPS3, RPS3A, RPS4X, RPS6, RPS7, RRM2, RSPO3, RTKN2, RTN1, RTN4RL2, S100A14, S1PR3, SACK1D, SALL1, SAMD12, SAMD13, SAMD9L, SATB2, SCARA5, SCCPDH, SCG2, SCRN1, SDC1, SDC2, SEMA6D, SERINC5, SERPINA1, SFMBT2, SFRP1, SFRP2, SGCE, SGMS2, SGO1, SGO2, SGPP1, SH2D3C, SH3BP5, SHCBP1, SIPA1L1, SKA1, SKA3, SKIDA1, SLC13A3, SLC14A1, SLC16A12, SLC16A2, SLC16A5, SLC19A3, SLC1A1, SLC1A3, SLC22A4, SLC24A3, SLC26A1, SLC30A4, SLC35F2, SLC36A1, SLC37A1, SLC37A2, SLC43A3, SLC44A2, SLC46A3, SLC7A14, SLC7A2, SLC8A1, SLCO1C1, SLCO4A1, SLITRK4, SLMAP, SMAD1, SMAD6, SMAD9, SMC2, SMCO2, SMIM13, SMIM43, SMKR1, SMOC1, SMOC2, SMYD2, SNCAIP, SNRPD2, SNTB1, SNX1, SNX10, SNX18, SNX25, SORBS2, SORCS2, SORL1, SORT1, SOX6, SOX9, SPAG5, SPATS2L, SPC25, SPOCK1, SRL, SRPX, SSX2IP, ST3GAL5, ST6GALNAC5, ST8SIA2, ST8SIA5, STARD13, STEAP1, STEAP2, STEAP3, STIL, STK17A, STK17B, STK32B, STK38, STK39, STMN1, STMN2, STMN3, STS, STX11, STX12, STX1B, STXBP5L, STXBP6, STYK1, SUCNR1, SULF1, SUSD1, SUSD5, SV2C, SYNGR2, SYNM, SYNPO2, SYNPO2L, SYP, SYTL2, SYTL5, TACC1, TAF7L, TAGLN, TBC1D1, TBC1D8, TBX1, TBX3, TBX5, TCF21, TCIM, TDRD1, TDRD9, TDRP, TEAD2, TENM2, TENM3, TENM4, TENT5A, TENT5B, TES, TFAP2C, TFPI, TGFB2, THBS1, THRB, THSD4, THSD7B, TIAM1, TICRR, TIMELESS, TINAGL1, TIPE3, TK1, TLE3, TLL1, TLN2, TLR2, TLR5, TM4SF1, TM4SF4, TMC6, TMCC2, TMEM100, TMEM108, TMEM123, TMEM132B, TMEM150C, TMEM178B, TMEM181, TMEM258, TMEM38B, TMEM71, TMSB15A, TMT1B, TMTC3, TMTC4, TNC, TNFRSF11A, TNFRSF11B, TNFRSF19, TNFRSF21, TNIK, TNIP3, TOP2A, TOX, TP53BP2, TP63, TPM1, TPM4, TPX2, TRABD2A, TRABD2B, TRAF5, TRAM1L1, TRAPPC5, TREM1, TRH, TRHDE, TRIM37, TRIM59, TRIM67, TRIP13, TROAP, TRPA1, TRPC3, TRPC4, TRPC6, TSHZ2, TSKS, TSPAN11, TSPAN12, TSPAN2, TSPOAP1, TTC9, TTF2, TTK, TTLL7, TXLNB, TXNDC16, UBA52, UBASH3B, UBE2C, UBE2T, UBP1, UGCG, USP53, UST, UTRN, VAT1L, VAV3, VCL, VIT, VWCE, WASHC4, WDFY1, WDR62, WDR76, WFDC1, WFDC3, WIPF1, WNK4, WNT11, WNT2, WWC1, WWC3, WWP2, XKR6, XPNPEP2, YWHAH, ZEB1, ZEB2, ZFP92, ZHX1, ZIC1, ZMYND12, ZNF208, ZNF280B, ZNF367, ZNF385B, ZNF436, ZNF503, ZNF516, ZNF536, ZNF560, ZNF804A, ZNF93, ZSWIM9, ZWINT
Column: 41598_2022_14296_MOESM2_ESM.xlsx-Table_S5_DE_genes_SCR_v_KDs-gene_name
Caption: significantly downregulated and 261 upregulated genes (Fig. 1d, see supplementary Fig. S2e and Table **S5**)  Supplementary Information 2

Paper: PMC9203762
